Source: Rummagene, which extracts columns of genes from supplementary tables. Genes are given as human symbols even where the study used another organism, and not in the table's order.

Genes (311): TNS1, GJD3, STEAP4, HACD4, CKMT1A, BTN1A1, ARHGDIB, STYK1, IL16, ALKAL1, PHACTR3, CRISP3, LEF1, ENPP5, PRSS51, GPR143, WNT10B, HS6ST2, ACTRT3, FLT1, MATK, SULT1C4, ASMT, MPPED2, MT1F, LRRC55, CACNA1C, JPH3, TMC4, CD300C, CORO1A, PAX5, IL12B, TTBK1, PRRG2, ANO2, ILDR2, SPINT1, LYPD5, CPNE6, MYBPC2, SSTR1, ACOT4, PDE1B, KCTD12, TMEM132B, GGTA1, RTL9, SLC17A7, TMEM255B, GJB2, GFRA2, CRMP1, HCK, ANKRD7, TRO, GIPC3, CEACAM21, TMEM26, SYK, CLIC5, MARVELD3, KIRREL2, CD33, MYT1, SLC7A8, KLK1, IRAK3, DIRAS1, KCNJ15, GPSM3, KIF26B, HAPLN3, BRINP3, AIF1, PF4, PROC, PGC, ATCAY, ARHGAP9, ATP2C2, LAPTM5, B3GALNT1, ITGAX, CITED1, RAB6D, CD40, BCAN, RAB9B, BEST3, PTPRB, FUT6, FUT3, CFTR, KCNJ8, COL2A1, POM121L2, TMPRSS3, NYAP2, PAX4, FYN, RHOJ, GIMAP1, SMPDL3B, ST14, CSDC2, CDC42EP5, CABP1, NFAM1, PLEKHA4, HPSE, PLA2G4E, SHOX2, SOX7, SACK1B, ALOXE3, TMEM198, SACK1E, NRN1, CSF2RB, LRRC4B, TSPAN18, ADGRA1, BIN2, ANKRD55, FXYD3, KREMEN2, ACVRL1, NXPE2, TMEM100, MAL2, LRG1, ESRP1, STAP2, PLXDC2, SMOC2, IRAG2, PLA2G10, DENND1C, LCP2, ITGB3, FAM107A, CD207, STX11, ETNPPL, GPR160, TNC, PPL, ZNF471, SH2D3C, CORO2B, BIRC7, CMKLR1, CNRIP1, OLFML2B, CYP2J2, PCDHB6, COL13A1, SATB1, NR2E1, OR2AG2, GNAZ, DCHS2, FAR2, ALOX5AP, MCEMP1, LOC124904411, CLEC4E, NSG2, PSG3, OVOL2, MUC3A, CCND2, MYPN, SUSD4, CKMT1B, CCNA1, LPO, CD53, CRISPLD1, PLXNC1, SMIM43, CDK18, MDFI, CACNA1A, DLL1, MEGF10, GIMAP6, TNN, NRXN3, KRT222, KLK11, TMEM25, ATP6V1C2, RAB42, HMCN2, DNAI7, GIMAP4, SEPTIN4, GIMAP2, HLA-DRB1, RAC2, CAMK2B, PIP, KRTAP5-9, PTAFR, RTN2, PLXNA4, KCNK15, ZNF843, WFDC2, SECTM1, ANO4, SHD, LSR, GRAMD1C, GPR27, GIMAP5, TINCR, GABRB2, BEAN1, CD6, RNASE6, ELFN1, ENG, KIF5A, SLAMF1, CD300LF, EDDM13, LGALS9, LMO2, LANCL3, PINLYP, SLAMF6, SERPING1, CLCN1, RNF182, UNC5A, MUC4, CNR1, SH3RF3, TMEM45B, GPR85, RAI2, KLK10, VDR, NTSR1, AOC1, SMIM22, CACNA1B, DYNC1I1, PARD6G, TCHH, ZBED2, CLDN7, EPHA1, CCL28, AIFM3, CSPG5, TRPC3, KLK2, CLPSL2, DUSP9, AIPL1, SPACA4, HYAL4, SLC6A1, ATP12A, ADA2, ADAMTS1, ARL11, GALNT6, SEMA3D, FNDC4, LCP1, FBXO43, COL28A1, ZNF385B, GJC3, PSORS1C2, EOMES, TFR2, ERVMER34-1, SCUBE1, NEFM, NPM2, IRS4, NTRK2, MEI1, CGB7, DAPP1, CHRM1, NTF4, GALNT3, SLC44A4, SHANK1, KL, STAT5A, CRIP3, NCKAP1L, KCNK6, RDH12, VGF, CALY, HAND1, NLRP4, FUT1, NIM1K, CLIC2, GAD1, AVPR1A
Column: ppat.1007634.s011.xlsx-ST1_DGE_ELF1_lfc2_fdr05_interse-geneID
Caption: 381 genes, most of which (353) were upregulated relative to control conditions (Fig 6C, **S1 Table**)  RNA-seq 381 ELF1-WT unique genes, related to Fig 6.(XLSX)  Click here for additional data file

Genes (312): GPSM3, ADGRA1, ADAMTS1, PARD6G, CYP2J2, ANKRD7, BEST3, ELFN1, LCP2, KIRREL2, GIMAP6, TRPC3, CSPG5, DAPP1, KIF26B, SSTR1, FUT3, COL13A1, LYPD5, ETNPPL, CAMK2B, HMCN2, FAR2, SH3RF3, PRRG2, PLXNA4, CDK18, NYAP2, GPR85, CITED1, SLC44A4, CCND2, FLT1, KRT222, ESRP1, KCNJ15, BIN2, CKMT1B, ARL11, KLK2, GPR160, CSF2RB, GGTA1, KLK11, KREMEN2, KCTD12, SERPING1, PGC, PCDHB6, VDR, CACNA1B, MCEMP1, IRS4, HS6ST2, CLIC2, GJB2, GIMAP2, CHRM1, CNR1, HAND1, PINLYP, CPNE6, DIRAS1, CMKLR1, TNC, TMEM198, GIMAP5, FNDC4, SLC7A8, LCP1, LGALS9, MPPED2, TTBK1, GPR27, CD53, CDC42EP5, SYK, COL2A1, COL28A1, RAI2, RHOJ, IL16, JPH3, LRRC55, IRAK3, NXPE2, ANO4, MYBPC2, OR2AG2, BEAN1, MEI1, CD207, CCNA1, UNC5A, PLXNC1, MUC3A, KCNK15, DNAI7, RNASE6, MAL2, GJC3, KLK1, PF4, DYNC1I1, PAX5, SOX7, MEGF10, LRRC4B, CLEC4E, TMEM132B, NLRP4, DCHS2, ENPP5, MARVELD3, GIMAP4, LMO2, PRSS51, PLEKHA4, DLL1, ACOT4, LEF1, STX11, ZNF471, ST14, SPACA4, PTAFR, TMEM26, AOC1, ALKAL1, PLXDC2, GIMAP1, HYAL4, DUSP9, AIFM3, GALNT6, SMPDL3B, FXYD3, CNRIP1, TINCR, CD40, PCDH20, GJD3, CD33, SMOC2, SCUBE1, CLDN7, SMIM43, TMPRSS3, ERVMER34-1, TCHH, GABRB2, CGB7, ILDR2, ATP2C2, RDH12, ATCAY, LANCL3, OVOL2, NRXN3, CEACAM21, TRO, PDE1B, SLAMF1, CLPSL2, WFDC2, KCNJ8, NTRK2, ADA2, SEMA3D, PROC, LRG1, ACTRT3, POM121L2, AIF1, DENND1C, GFRA2, OLFML2B, TMEM45B, ALOXE3, TNS1, NIM1K, ITGAX, GIPC3, CLCN1, LSR, BIRC7, CRISP3, KCNK6, GNAZ, GALNT3, EPPK1, ZNF843, TFR2, CORO2B, STAP2, KIF5A, SULT1C4, SH2D3C, ENG, MT1F, KL, FBXO43, FUT6, NSG2, CKMT1A, KLK10, PSG3, TMEM255B, FYN, CRMP1, ZBED2, CSDC2, HLA-DRB1, CD6, SLC17A7, NTF4, NCKAP1L, CACNA1A, ALOX5AP, CRISPLD1, PIP, SATB1, LPO, STAT5A, CFTR, NFAM1, SHANK1, RTN2, CACNA1C, SPINT1, SPATA9, PHACTR3, SUSD4, SACK1E, NTSR1, LAPTM5, ANO2, FUT1, ITGB3, RAB42, VGF, SHOX2, MYPN, MATK, EPHA1, SLC6A1, IL12B, TMEM100, RAB9B, RAC2, RNF182, ATP12A, ACVRL1, MDFI, SMIM22, NRN1, HAPLN3, PLA2G10, WNT10B, CLIC5, PAX4, MYT1, TSPAN18, NR2E1, STYK1, GPR143, B3GALNT1, KRTAP5-9, CRIP3, PSORS1C2, HACD4, RIMBP3B, SLAMF6, ARHGAP9, SECTM1, BRINP3, PPL, FAM107A, CORO1A, BCAN, ARHGDIB, ANKRD55, EOMES, IRAG2, RTL9, BTN1A1, CALY, ASMT, PTPRB, ZNF385B, NPM2, STEAP4, SHD, GAD1, GRAMD1C, HCK, HPSE, TMEM25, AVPR1A, CABP1, CD300C, AIPL1, CCL28, ATP6V1C2, TMC4, TNN, CD300LF, NEFM, PKD1L3, SACK1B, MUC4, PLA2G4E
Column: ppat.1007634.s011.xlsx-ST1_DGE_ELF1_lfc2_fdr05_interse-external_gene_name
Caption: 381 genes, most of which (353) were upregulated relative to control conditions (Fig 6C, **S1 Table**)  RNA-seq 381 ELF1-WT unique genes, related to Fig 6.(XLSX)  Click here for additional data file

Genes (1049): HMX1, CPB2, CHGA, RTEL1, PCDH10, ARC, RHCG, IL20RA, NOD2, AKAP3, ESAM, PTGER4, SHD, TYMP, GSC, H3C4, BTN3A3, IL32, CD68, RAB17, USP44, DIRAS1, UNC5B, OVOL2, NKX3-1, SERPINA4, ZBED2, PAX4, HERC6, ITGAL, TIPE3, DBNDD2, AKAP12, RERG, CHST2, SP140, IL24, FAIM2, HBEGF, ESRRG, CLTRN, STS, GSTA2, GBP5, TAP2, NINJ2, CD53, BTC, S100A5, MAJIN, TLR3, SH3RF3, CCDC80, SARM1, CXCL2, BRSK1, TNFSF14, DKK3, SERPINA5, AOC1, SEMA3D, SH3BP1, PARP12, F12, C11orf96, CACNA2D2, C1QL1, MDGA1, MDK, CRIPTO, PHF11, ANKRD53, FEZ1, CRYBG1, TMEM255B, CTSO, ENTPD2, RFPL2, NIM1K, TBX1, OR2AG2, PHACTR3, N4BP2L1, RIMKLB, PCDHB10, RDH12, APOL1, CLIC2, PKHD1, DNER, SULF1, LOC124904411, VWA3B, LIFR, CXCL8, CA9, SORL1, IFI27, IFI35, SLC44A4, LIPC, ITGB6, NPR3, PLPPR1, MAGED1, ZNF85, PTPRR, PCYOX1L, MAFA, CFAP90, OLFML2B, ACY1, AIF1, SYK, CDKL5, TMPRSS3, CPN1, PLEKHG7, TFR2, EPHA1, ADH6, ACSBG1, GGTA1, FMO5, ADGRL3, TNFRSF14, SPINK1, N4BP3, SCUBE1, THEMIS2, KLF8, H2BC12, MB, KIAA2012, DDX60, MEIG1, SLC9A3, KCNS3, ADRB2, NFE2L3, PRSS12, RIGI, PCDH1, GPR3, S100A4, LSMEM2, STK32A, AMOT, HLA-C, NMUR2, ERVMER34-1, SELENOP, ELN, SERPINA6, EGR1, TREX1, CFB, SPTLC3, KLF11, IZUMO1R, GSN, RPH3A, SIX3, SCD5, LRRC19, PFKFB4, ZNF440, DDC, KRT4, RIMS2, ABCB4, GALNT6, PCDHA13, MCAM, COL6A1, ARMCX1, NRGN, KHDRBS3, LGALS9, CFAP70, PLA1A, GIP, LAMP3, TMEM158, CXCL10, ANKRD29, ZSCAN18, IFIT1B, MCEMP1, TTR, GALNT3, NTN5, GCAT, NID2, PRODH, C2, KLHDC7B, KLF6, PCDH15, CFAP99, SAA1, NTN1, KLRG2, GABRB2, MRAP2, TRABD2B, RNF128, DNAH17, PCDHA9, ILDR2, TRIM38, PI4K2B, ADAM19, COL13A1, SLC3A1, SLAMF1, FOXD3, RGS22, RET, NPTX1, PLAAT4, CHRM4, NCF2, ACE2, H1-0, MYH15, RAB42, ENDOD1, ZNF365, ACO1, PDE11A, ESRP1, IL1RN, STMN4, ADORA1, PDZD2, SLC7A8, RNASE6, OAS2, TSPAN18, PDZK1, CAMK2B, TMEM151A, SDK2, PLCD4, MEIOSIN, PROX1, NEK5, LRG1, CD274, XYLT1, HRK, HDAC9, TAGAP, UGT2B15, CARD16, RIPOR2, IL1R2, GJB1, MASP1, TLR4, GCNT4, LCP1, LRP2BP, SFRP1, CD207, DLX1, NHERF4, HACD4, RAB6D, SRPX, ST6GAL1, CTSL, PDE1B, BMPER, TRIM14, ST14, CALHM5, LNX1, PLXNA4, C11orf65, NYNRIN, CRYGN, KCNK5, RUFY4, GCOM1, IRF7, RENBP, PRRG2, KLHL4, ISG20, KRT34, USH1C, DNAAF6, STARD4, HDAC5, PLA2G4B, ATF3, TRIM69, ST8SIA1, APOL6, SLC5A11, GPRIN3, CDIP1, POU5F1, GBP7, SOCS1, STAT2, ARHGEF5, ARID5A, NRARP, BCHE, USP18, ZBP1, IRF1, ENTREP1, DENND1C, GRIP2, DHX58, H2BC18, NT5DC2, HLA-A, FAM107A, DAPK2, RASAL1, ANXA9, NELL1, DNAI1, GNG10, MMP2, ROR2, ETV7, CAPN14, GGT5, LAMC2, BCL2A1, FLT3LG, NT5C3A, ST6GALNAC2, PRDM16, STYK1, HLA-F, CHRM1, IL6, RAMP2, H1-3, KIF20A, CLIC5, ACOT4, ST6GAL2, UNC5D, CD38, SP100, GNG2, SLC14A1, SYNE2, VIL1, LGALS2, MX2, LY6E, GJB2, ACKR4, CXCL16, UGT2B10, APOBEC3G, PDE3A, CORO1A, FNDC3A, SLC25A28, C1QTNF12, FXYD2, BLZF1, NCKAP1L, PLIN2, CKMT1A, PCDHB6, BIN2, CD6, OTOF, CCR4, TEX15, TMPRSS4, CYP4F2, ZNF385C, BRINP3, TFPI2, HLA-E, ALPG, SAMD9L, CEACAM1, BARX1, CTNNA2, TMEM47, FBLN5, SUSD4, ELOVL3, ANKS4B, SELENBP1, HCAR3, PDLIM3, SCGN, C1QL4, NKX3-2, NECTIN4, ELAPOR1, CIB4, KANK4, SPOCK3, KCNK6, FIBCD1, ERP27, FOXD1, MMP13, BTN3A1, ELMO1, BIRC3, PARP14, SAMHD1, PCDHA8, ZNF829, NTF4, CSF2RB, CATSPERB, SPNS2, PATL2, KCNJ12, PDZD4, SAMD9, SLC4A8, ARHGEF4, TNFRSF1B, LHFPL4, RHOJ, TMEM26, SCGB2B2, CCL20, NPM2, KIF26B, PLEKHB1, COXFA4L3, TRIM21, ATP1B2, AVPR1A, ADARB1, MT1F, ZNFX1, SSTR1, PPL, ACHE, N4BP1, PCSK9, NR4A3, CD33, ALKAL1, IL15RA, SCN3B, ZNF571, SNAP25, SLC16A2, MAL2, KCNMB4, LUM, FREM1, YPEL4, ZNF222, LRATD1, NEURL3, AGR3, TRIM2, DDX60L, FAXDC2, ARHGEF38, DCDC1, TAPBPL, LAD1, PTPN22, TRIM40, IL22RA1, PSMB9, PLCXD3, SULT2B1, TNC, AZGP1, KCTD12, CGNL1, CRISP3, MAF, TIPE1, PAX2, HNMT, SYTL1, HMSD, CNR1, HK2, BCO2, IFNL2, SLCO4C1, CCDC183, IGFBP1, MYO7B, TEKT3, RNF19B, CRIP3, CDHR5, ATP12A, GPSM3, CLDN23, APOH, VDR, LRRC4B, SMIM45, TTC29, QPCT, NOS1, CACNA1I, TMEM45B, PLA2G4C, TRABD2A, FAP, KBTBD13, C1S, TOX, FOS, ATP10A, CD300C, SLC60A1, IFI44L, SLC2A12, GIMAP4, CORO2B, CCL24, IL7R, STAC2, TMEM198, MYOM1, MYL11, XAF1, ADH1C, BLNK, ADAMTS20, UNC5A, SERPINB5, KIRREL2, IFIT3, PTPRH, GRHL1, LGALS3BP, C2orf66, CSF1, H2BC4, SBK1, OAS3, XDH, LIPA, LIN7A, ANKFN1, ZNF843, FUT6, TFCP2L1, CRIP1, WNT7A, ATP2C2, PMAIP1, GALNTL6, RINL, TNS2, EDAR, ZNF813, OR2B6, CHAC1, NTRK3, RTL9, LANCL3, GPR85, SMOC2, SOX7, ST8SIA5, ATP5MC1, CCR7, LZTS3, CIMAP1B, PGC, EPSTI1, IL31RA, LHFPL6, ARMH1, PLAAT2, GIMAP6, UBE2L6, FSCN2, DCHS2, ALDH1A2, CRACR2A, UBQLNL, DUSP5, HAND2, PLAT, SLC17A7, OTOA, PIK3IP1, IFNL1, PRSS51, REEP6, IL3RA, IL21R, ZNF426, H2AC11, CD300LF, PARP10, TMEM140, TCHH, ERFE, PRR15L, PCDHGB1, BATF2, TF, LAP3, KDM4D, IRAK3, IDO1, ZNF350, SH2D3C, RRAD, FST, TMEM139, METRNL, DHRS2, UGT2B7, GDF15, TNFRSF11B, CCDC85A, CCNA1, NME2, DDIT3, IL12A, TRO, SERPING1, CASP1, SAV1, NAT8, SHANK1, PRSS35, CEACAM21, HAO1, IL2RG, SYNGR3, APOL3, TRIM50, OLR1, CLDN7, MAFK, IFIH1, CPLX2, SAA2, TMC4, CKMT1B, CDKN1C, DNAH3, C17orf67, BRCA2, WFDC2, NTNG2, FCRLA, MAFF, TNN, NCOA7, NPY2R, THY1, CDH5, B2M, TMEM25, ACP7, PIF1, RHBDL1, SP140L, GBP4, NPFFR2, SGK2, PPM1K, PPP1R1A, TMOD1, KIF25, CFAP65, C11orf86, BST2, RICTOR, L1CAM, GJB4, NRXN3, EXOC3L1, NLRC5, WARS1, CIMIP6, TRIM22, NCALD, VAMP8, ANO4, CNTN1, CALB1, TMT1B, ACTN2, GFRA1, PKD2L1, FLRT2, PLXDC2, PPM1N, TPD52L1, SACK1E, TRPA1, ACVR1C, CLEC2B, COL21A1, SEMA3E, GBP1, PARP9, HSD17B14, HERC5, CCDC38, CAPN8, CR1L, ABCC12, APOD, MYO1F, ACTRT3, IFITM3, PROC, F13B, TNNI3, VWA2, GJC3, SLCO1A2, SP110, MUC16, C4A, TSPAN8, CACNB2, TGM2, JPH3, TOR1B, PLB1, TBXA2R, HGF, TAS2R3, IRF9, PREX1, CNRIP1, FCRLB, EPCAM, GBP3, ERFL, GPR143, CACNA1C, CHRD, ITM2A, DDO, RTN2, HAL, PLEKHH1, IFI16, PML, SLCO5A1, VPS25, NR4A1, GPR176, RASIP1, TNFSF13B, H2BC11, SERPINA10, GRHL2, GJD3, IFI6, CLCN1, FSD1, NLRP4, MT2A, NTSR1, TMEFF2, PLA2G10, PNLDC1, PLSCR1, SPATA9, TNFSF10, TDRD7, CBLN2, MASTL, LPO, UBE2QL1, PDE1C, PLXDC1, PCDHA3, FNDC4, LGALS9B, RASD1, SYPL2, TRIB3, SWT1, PRDM6, IFIT1, PLEKHA4, ADAMTS15, CDH24, TRIM5, CGB7, GREM1, PRRT4, PPFIA4, STK32B, PROS1, ARHGDIB, LOX, CMPK2, MX1, AIF1L, SYT7, ANKRD45, EDDM13, STC1, SMIM43, PCK1, CRTAC1, DUOX2, CRYL1, AGT, HSH2D, CFTR, L3MBTL4, ASIC1, SLC17A4, COL28A1, CD55, SIGLEC15, RPS6KC1, SNCG, ADAMTS1, ENPP5, ACP3, PCDHB8, HABP2, B3GNT6, MLNR, WHRN, PI3, MAK, APOBEC3H, FAM131B, KCNJ3, CDC42EP5, TNFAIP3, HLA-DRB1, IFIT2, CALY, SLC6A17, CRYM, DRC7, APOBEC3F, HMGCS2, PDE1A, AIFM3, RTP4, CD14, ZEB2, DACT1, SLC9A4, LRRC36, PIK3AP1, HLA-B, TAP1, FYB1, PF4, S100A3, MAPK8IP2, SHFL, NKAIN1, MARVELD3, TRPV3, NR2E1, LCN2, GRIN3A, HCK, B3GALNT1, ITGB3, PTGIR, TMT1A, KLK4, CRMP1, IFIT5, HS6ST2, MAOA, H2BC15, COL6A3, SLC15A3, SYT12, TRPC3, SLC51B, FBP2, SEPTIN4, C3, SLC1A2, NPC1, H2AC6, PGF, IFITM1, GIMAP1, CARMIL2, SCN3A, ARL11, ACOT11, NR1I2, SCIN, HELZ2, ENG, NEXN, H2AC25, CDK5R2, ELFN1, CYP2J2, CMKLR1, REC8, GDNF, TRIM31, SLC11A1, CXCL11, PNPT1, SPHK1, SACK1B, RNF213, IL18BP, HRH2, GATA5, KANK3, OVGP1, RPS6KA5, PDGFRL, ISG15, NFAM1, ADGRG3, GIMAP5, G0S2, PTPRB, IL4I1, ADGRG1, ZNF671, ISM1, SLC16A3, PIP, ANGPTL1, PRRX2, GLUD2, BMERB1, VSTM1, SPACA4, KIAA1755, FMOD, OASL, DTX3L, FYN, PDCD1LG2, MAT1A, HPD, CA11, APOL4, DEPP1, SECTM1, MMRN1, PCDHA2, LBP, RASGRP3, NKAIN4, CX3CL1, INHBE, IFI44, CDK14, FCHO1, ZNF471, ICAM3, ASMT, ZMYND15, H4C8, BCAS1, NOS3, ARHGAP31, BMP2, C1R, TMEM63C, NOS2, NSG2, LAMP5, EIF2AK2, ARHGEF35, H1-6, APOL2, GMPR, STING1, TMEM40, PCDH18, OAS1, TRANK1, ABCG1, H2BC21, SLCO2A1, KCNV1, PDE6A, RETNLB, ITGA2, IL11, LRRC66, ADCY5, STAT1, RAB9B, CDC42BPG, IFI27L2, SMPDL3B, TRPV4, HEY1, ATPSCKMT, KIF5A, ENTPD8, PIERCE2, MALRD1, SPTBN5, ADRA2A, SUSD3, DNAAF11, SLC38A11, RSAD2, GRHL3, ADGRA1, ANGPT2, SLC5A2, UBA7, CYP1A1, TENT5B, TTBK1, ABLIM2, SRPX2, ICAM1, SH2D1B, GALNT15, ERAP2, PPP1R15A, OAF, SLC30A3, SLC12A9, SEMA6B, FXYD6, DNALI1, C9orf152, AIM2, GSTA1
Column: ppat.1007634.s015.xlsx-ST5_DGE_ELF1-R8AvIFN48-mock_lfc-ensembl_gene_id
Caption: R8A-transdued identified more than a thousand genes with significantly distinct expression patterns (S4 Table, **S5 Table**)  RNA-seq interferon 48 h vs ELF1-WT, related to Fig 6.(XLSX)  Click here for additional data file

Genes (1061): TMEM151A, PNPT1, IFIT1B, PKHD1, IFITM3, MMP13, ST14, PHF11, NTRK3, PRDM16, WFDC2, CDK14, PCDHA2, CMPK2, OR2AG2, ATP5MC1, GABRB2, RET, CSF1, PRR15L, SPATA9, ACOT11, PTGER4, GRHL1, IGFBP1, KCNJ12, SP140L, CRYGN, GLUD2, ADGRG1, USP44, DDO, ENDOD1, PPM1N, NTNG2, LUM, GIP, PLCD4, SCN3A, RHOJ, NCF2, CRIP3, HBEGF, BST2, SLCO1A2, ANTXRL, CXCL2, B3GALNT1, PGF, GALNT6, TRIM21, EPCAM, ESRRG, CLEC2B, PCDHB16, ROR2, TMEM25, CASP1, CRIP1, CCL20, TDRD7, MAK, H1-0, BLNK, CIMAP1B, USH1C, CAPN14, IFI27, LRRC66, PLAT, ARHGEF35, TNN, ADRA2A, ADAMTS15, ALPG, IL3RA, UGT2B10, ZNF222, SLC12A9, KLHL4, GMPR, KLRG2, AKAP3, RNF213, EGR1, STYK1, ENTPD8, KBTBD13, PIF1, HDAC9, TMPRSS3, ZNF385C, XAF1, MASTL, PRODH, PRSS35, ACP7, B3GNT6, ISM1, EIF2AK2, INHBE, NAT8, PHACTR3, SPTBN5, UBQLNL, CPN1, MDGA1, ELN, ETV7, SMOC2, SELENBP1, TNFSF14, DUSP5, SLCO2A1, ADH6, PIP, CFAP90, CD14, FNDC3A, LRATD1, CLTRN, TMEM140, TMPRSS4, ASMT, CHRM1, ADH1C, APOBEC3F, L3MBTL4, STMN4, CXCL8, ISG15, MT1F, SELENOP, CRYM, TYMP, KLF8, SCIN, PLXDC1, PFKFB4, EXOC3L1, SERPINA4, S100A3, KCTD12, MAL2, FBP2, HMSD, BATF2, SNAP25, FAM156A, CKMT1B, SLCO5A1, TRABD2B, NR1I2, ACHE, TSPAN8, ANKRD53, AZGP1, KCNMB4, TRIM31, IDO1, GJC3, BIN2, AGT, GRIP2, SORL1, N4BP2L1, SERPINB5, ENPP5, ICAM3, CCR4, AGR3, ZNF671, TEX15, TENT5B, NEURL3, PDLIM3, THEMIS2, SLC16A2, TEKT3, NR4A3, KIF25, CFTR, GIMAP5, PCDHA13, ANKRD45, RRAD, GBP4, IFIT2, LAMP5, CHAC1, GDF15, FCHO1, PCDHA9, TFR2, ERP27, ARMCX1, HAND2, RGS22, PMAIP1, CTNNA2, STAT2, BMPER, ATPSCKMT, SLC11A1, SMIM45, HEY1, PPP1R1A, HNMT, TIPE1, RHCG, ADRB2, CACNA1C, PIK3AP1, LIPC, APOL6, LCN2, CDIP1, PDE1B, RIMS2, HERC5, SMPDL3B, CFB, SLC16A3, NR2E1, KIAA1755, TPD52L1, GPRIN3, CHRM4, RETNLB, MUC16, IL24, SPTLC3, GJD3, PRRT4, TRPA1, OLR1, SYPL2, CACNA2D2, TMT1A, CARD16, KANK4, NCALD, VDR, KIF5A, PREX1, RASAL1, BCHE, TMEM158, H2AC6, CYP1A1, SH3BP1, CTSL, IL2RG, SULF1, IL32, HLA-F, NIM1K, DNAAF6, OTOA, NOS3, PTPRH, C1R, C1QL4, H3C2, NLRP4, PDZK1, CALB1, NR4A1, CRTAC1, CDHR5, NEXN, METRNL, HABP2, CACNB2, SCGB2B2, SCUBE1, SLC1A2, GRHL3, RDH12, FST, SLC2A12, NPFFR2, GPSM3, TIPE3, SYNE2, IFITM1, NSG2, CDKL5, BRCA2, REEP6, NME1-NME2, CD300LF, DNAI1, KRT34, OAS3, H1-3, ILDR2, TLR4, ARID5A, PNLDC1, H2AC11, SEMA3D, HMX1, PLAAT2, CEACAM21, ST8SIA5, TRIM69, SYT12, HSD17B14, CORO1A, KLK4, ISG20, PLA2G4C, TOR1B, LGALS9B, COL6A3, SLC9A3, C3, LNX1, SERPINA10, PARP9, IFIT5, IL6, ADAMTS1, TMC4, AIM2, SAA1, H4C8, IFI44L, H3C4, TMOD1, CALHM5, PDE1A, TOX, CCL5, AIFM3, SNCG, ST6GALNAC2, HELZ2, SH2D3C, SLC14A1, UNC5D, KLF11, IL11, CD38, HS6ST2, HPD, PDE6A, DUOX2, XDH, AIF1, ACE2, ACP3, CDC42BPG, DCDC1, ALKAL1, PLPPR1, GALNT15, UBE2QL1, ATP12A, TRIM2, DDC, POU5F1, CBLN2, TMEM198, LAP3, SPON1, CDH5, SERPINA5, IFNL1, ADGRL3, SLC17A7, ARHGAP31, CEACAM1, GRIN3A, UBE2L6, IFIH1, PDE3A, MYO1F, CGB7, RAB42, APOBEC3H, SLC6A17, CCDC85A, PGC, SPACA4, MAT1A, NT5DC2, TGM2, GNG2, LAMC2, TTR, ANGPTL1, KCNJ3, GGT5, TREX1, UNC5B, EPSTI1, MAPK8IP2, H2BC17, C2orf66, SLC17A4, PCDH20, IFI27L2, KCNS3, RPS6KC1, DNALI1, IL31RA, HRH2, HSH2D, CCL24, SLC6A14, PCDH15, ARHGEF5, COMMD9, KCNK6, CD6, TNC, PPL, LANCL3, FAIM2, PCYOX1L, DAPK2, SFRP1, PLXNA4, HACD4, BTC, FAP, GALNTL6, CLCN1, STK32B, NFAM1, PRDM6, MAFA, BMERB1, BMP2, IL21R, FSD1, ARHGEF4, WNT7A, PLXDC2, NRARP, LIN7A, IL22RA1, RASGRP3, MRAP2, CXCL16, THY1, H2BC11, SLAMF1, FAM131B, TRIB3, SPNS2, SRPX2, GJB4, CDKN1C, ACY1, MAFF, FAXDC2, TNFRSF11B, CIB4, CXCL10, DTX3L, GGTA1, DIRAS1, FLT3LG, ADCY5, TAS2R3, DRC7, SLC15A3, ARMH1, RPS6KA5, ANKRD29, LGALS3BP, IL7R, RASIP1, PI4K2B, DLX1, SP140, STAT1, CSF2RB, MALRD1, FREM1, NOS1, TMEM63C, GCNT4, HLA-B, WHRN, ZNF440, ANKS4B, NFE2L3, ACVR1C, CHRD, TMEM139, RFPL2, H2BC15, ELOVL3, SAMD9L, RICTOR, IFIT1, ABCG1, PROX1, RAB9B, KIF20A, PTPRB, RERG, PARP12, ITGB6, CD53, TSPAN18, NOD2, MMP2, CFAP65, COL13A1, STAC2, HDAC5, KIF26B, STARD4, HLA-C, NPY2R, VWA3B, TMEM26, PLB1, BTN3A1, BCAS1, FEZ1, SYK, SP110, IFI6, RPH3A, HAL, BCL2A1, SEMA6B, MYL11, TNFSF13B, PARP10, ERAP2, PML, CLIC5, MDK, GSC, CARMIL2, BLZF1, PROS1, TAP1, ABLIM2, APOBEC3G, OTOF, CR1L, SLC5A2, CCDC38, PCDHA8, SIX3, TFPI2, ENG, IFI16, GPR3, PRSS51, ATP1B2, C1QL1, MYOM1, DACT1, DNER, TRIM5, NKAIN1, PCDHB6, GNG10, PRRX2, PLEKHG7, CLIC2, ERVMER34-1, PARP14, ZNF843, MLNR, HRK, APOL4, HERC6, MYO7B, BRINP3, PLCXD3, CD68, PPP1R15A, SSTR1, GCOM1, CD207, IL4I1, PDE11A, C11orf65, CD300C, TNFSF10, LGALS9, GJB1, GJB2, IL1R2, C4A, SLC9A4, ELFN1, LHFPL4, CAPN8, SH2D1B, CLDN7, ZNF426, MARVELD3, SPINK1, SIGLEC15, TMT1B, SDK2, ACO1, NPTX1, PRRG2, OAS2, NELL1, DNAAF11, AOC1, MAJIN, AIF1L, ESAM, PCDHB10, ABCC12, NTSR1, FYB1, QPCT, TTC29, PKD2L1, SECTM1, AVPR1A, SLC51B, PLEKHB1, BTN3A3, OR2B6, ANKFN1, GPR85, GIMAP1, CYP2J2, DBNDD2, ERFE, C11orf96, PTGIR, PKD1L3, ZNF488, CIMIP6, L1CAM, EDAR, LBP, VAMP8, ZNF85, ST6GAL1, NCOA7, LY6E, ASIC1, CDK5R2, GATA5, GFRA1, N4BP3, PCDH10, CXCL11, TNFAIP3, BIRC3, ACTRT3, ICAM1, ST8SIA1, CD55, IRF9, REC8, PSMB9, HCK, SBK1, FMO5, CGNL1, LAMP3, SERPINA6, DHX58, C1QTNF12, ESRP1, PLA2G10, ALDH1A2, SUSD3, CCDC183, GIMAP4, SOD2, CALY, CMKLR1, IRF7, NYNRIN, OVOL2, GDNF, DCHS2, SACK1E, RNASE6, H1-6, IL18BP, NLRC5, SAMD9, S100A4, ADGRA1, PCDHA3, CD33, IRF1, RTP4, BARX1, APOH, FUT6, TXNIP, STK32A, RNF19B, ANXA9, PCK1, SAMHD1, KDM4D, SHANK1, ZNF813, SRPX, ST6GAL2, B2M, TNS2, SOCS1, ZNF350, LGALS2, SGK2, SLC3A1, PCSK9, ARL11, ZNF365, CYP4F2, AKAP12, PTPRR, COXFA4L3, CPLX2, FCRLB, KCNK5, CATSPERB, IL12A, NMUR2, ACSBG1, ZBED2, NRGN, COL28A1, PCDHB8, FCRLA, TRABD2A, TMEFF2, HAO1, ABCB4, SERPING1, CRYL1, RIPOR2, LPO, STC1, TRPC3, SLC38A11, SAA2, APOL1, SPOCK3, LRRC36, OAS1, HLA-A, UGT2B15, TRO, ADAM19, TMEM40, OLFML2B, LCP1, VSTM1, FNDC4, S100A5, RSAD2, PLSCR1, TLR3, MT-ND6, CPB2, NPR3, NEK5, PLAAT4, KHDRBS3, KRT4, ZBP1, RENBP, UNC5A, DKK3, SLC5A11, DEPP1, RNF128, LZTS3, NKAIN4, IFIT3, CLDN23, PCDHGB1, PPFIA4, CA11, EPHA1, TFCP2L1, NID2, KANK3, APOL3, IFI35, MAFK, GPR176, CDC42EP5, NECTIN4, PAX4, TRANK1, SLC60A1, RASD1, ANO4, PLA2G4B, ZEB2, CD274, CNR1, SYTL1, RINL, PDGFRL, C1S, GSTA2, DENND1C, HCAR3, HFE, TBX1, SAV1, UBA7, TAP2, TCHH, TMEM47, MYH15, SP100, ADORA1, ANGPT2, TMEM255B, SWT1, PI3, AMOT, ACOT4, TRIM38, PCDH1, BCO2, PIERCE2, PROC, FLRT2, GRHL2, ITGB3, RIMKLB, JPH3, ITM2A, ATF3, APOL2, CTSO, STING1, RHBDL1, ELMO1, HLA-DRB1, MASP1, CX3CL1, CRMP1, SEMA3E, PCDH18, SLC7A8, F13B, CRISP3, LAD1, ZNF571, SLC30A3, TAPBPL, SCGN, TF, SOX7, FOXD1, TRPV3, SHD, SULT2B1, NTN1, C9orf152, CA9, S1PR2, CDH24, ACTN2, YPEL4, ATP10A, DNAH3, ZNF471, GCAT, ARHGDIB, CACNA1I, NTN5, SACK1B, PTPN22, MCAM, PLIN2, SYT7, VPS25, OAF, MT-ATP8, LSMEM2, CAMK2B, TNNI3, NPC1, SPHK1, CRIPTO, SCN3B, IFI44, CRACR2A, NT5C3A, DHRS2, TTBK1, USP18, FOXD3, ITGAL, FAM107A, ZNFX1, VWA2, LOX, HMGCS2, IRAK3, RASSF5, ENTPD2, GBP5, NHERF4, NTF4, TMEM45B, DDIT3, PDE1C, ARC, ELAPOR1, XYLT1, C11orf86, PATL2, GPR143, ENTREP1, IL1RN, KLF6, SMIM43, GIMAP6, FYN, LHFPL6, TNFRSF1B, NPM2, ATP2C2, LRP2BP, H2BC12, GALNT3, GBP3, SLCO4C1, PDZD2, PLEKHA4, FXYD2, FXYD6, IL20RA, MEIG1, N4BP1, ZNF829, SUSD4, SLC44A4, MAF, SLC4A8, LIPA, GBP1, MT2A, TRIM50, SH3RF3, SCD5, NOS2, ACKR4, CORO2B, CCR7, GSTA1, CHGA, F12, LRG1, NCKAP1L, OASL, TRPV4, PPM1K, NRXN3, PDCD1LG2, ITGA2, DNAH17, SLC25A28, KLHDC7B, ZSCAN18, C17orf67, MCEMP1, FOS, MAOA, GBP7, BRSK1, COL6A1, HGF, IFNL2, GSN, DDX60L, H2BC21, TRIM22, TRIM40, OVGP1, RTEL1, ADAMTS20, RIGI, CNTN1, TAGAP, LIFR, IL15RA, STS, VIL1, FMOD, RTN2, CNRIP1, PDZD4, TNFRSF14, AKR1C8, IZUMO1R, PLA1A, PIK3IP1, G0S2, GRAMD1B, ADGRG3, NKX3-1, RTL9, CHST2, GREM1, LRRC19, CKMT1A, PF4, RBP3, H2BC18, WARS1, HK2, FIBCD1, ZMYND15, TBXA2R, APOD, CCDC80, SARM1, KIRREL2, NKX3-2, DDX60, FBLN5, MB, MAGED1, FSCN2, MX1, MMRN1, NINJ2, SHFL, ADARB1, PAX2, PLEKHH1, LRRC4B, RAB17, MX2, UGT2B7, COL21A1, ARHGEF38, PRSS12, C2, CCNA1, KCNV1, RUFY4, RAMP2, H2AC25, CFAP70, HLA-E, TRIM14, SYNGR3
Column: ppat.1007634.s015.xlsx-ST5_DGE_ELF1-R8AvIFN48-mock_lfc-external_gene_name

Genes (539): C1R, EHD4, GTPBP1, UBE2L6, SLC15A3, CLEC7A, DHX58, IL22RA1, GRIP2, TAP2, CD5L, MUC4, MAP1A, MASTL, CXCL2, SPATA1, PTGIR, TPBGL, MYH7, RGS22, IRF7, ITGB3, PLCL1, RIMS2, MAPK8IP2, SLC5A1, CASP7, PLEKHA4, MYBPC2, LMO2, HLA-C, ABCC12, SP100, MMP13, BCL2L13, FFAR2, ROR2, NUB1, HESX1, PNPT1, RPH3A, TOR1B, HLA-F, KLF4, PARP8, SP140, IRF1, MLKL, GSDMC, TNFAIP3, PLSCR1, GPATCH11, NTRK2, C17orf67, CXCL3, ISG15, NPY2R, N4BP2L1, IRF8, PRDM16, RASGEF1B, IL12A, BATF3, KIAA0040, SULF1, HPD, TRIM40, IDO1, XRN1, TREX1, CD68, IFIH1, IL6, SERPINE1, BLNK, TRIM38, MEPE, SPMIP5, DAAM2, ADM, IFI16, PCDH17, CCL28, PPP1R16B, VNN2, PLEKHG7, PIK3IP1, ITIH6, BTN3A1, CIMAP1B, ID4, CLDN23, OGFR, AGT, HK2, DDX60L, IL3RA, TMEM106A, TAGAP, OASL, ANO2, CDK18, SP140L, DTX3L, GBP3, HYAL4, PAX2, IFNL2, SAMHD1, CDC42BPG, MT2A, ELAVL2, PPL, CHSY3, HAPLN3, FAM131B, SHFL, SLFN5, TSPOAP1, PLAAT4, C2, ZCCHC2, LAMP3, JAK2, STAT2, PPP1R14D, TRIM21, CH25H, KLRG2, PSMB10, GC, GLI3, ZNFX1, GBP2, HEPH, IRAK3, GATA6, TNFRSF1B, STAT1, BPIFA2, SSTR5, SOCS3, IL4I1, CD80, FXYD6, HOXA13, PHACTR1, MX1, ADAMTS3, CD274, KLHDC8A, PARP9, SLITRK2, HLA-B, PDE1C, PABPC5, NACAD, SLC9A4, SAXO5, RTN4RL1, FGB, KCNJ6, SPTA1, PHF11, MBOAT4, SLC2A12, TRIM14, VWA3B, PIK3AP1, NTNG2, ACKR4, NAT8, ENDOD1, ERAP2, NCOA7, ICAM1, RP2, ZBTB42, CASP4, ABCA6, SCLT1, MSX1, MOV10, CRYBG1, HLA-DOB, ZMYND15, CA13, ATP10A, TOX2, WARS1, DAW1, GBP1, SIX1, POU3F2, IL7, C4B, ATOH8, TMPRSS3, CTRC, DMBT1, C4orf54, ADPRS, FAP, UBE2QL1, SOCS1, ACTN2, FAM135A, CD7, NMI, SIDT1, SAMD9, SP110, IL1RN, PLAAT2, MAK, OAS1, ATP1B2, CADPS2, TRIM25, PGC, APOL6, NKAIN1, RNF19B, RBM11, ST8SIA4, OPTN, CXCL10, LBP, SUSD3, BTC, CDHR5, CD47, IL18BP, IFI27, TRIB2, IFIT2, DUSP5, PSMB8, ENTPD8, SEPTIN4, DDO, FAM107A, CX3CL1, SRGAP3, DNAJC15, EPSTI1, KCNE4, NFE2L3, APLN, IFI6, RET, TLR3, APOL2, HERC6, PRKD2, ERAS, CARD16, RTP4, PPM1K, IFI44L, SPTBN5, NUDCD1, PDCD1LG2, HLA-E, B3GNT6, SCIN, AIPL1, CLTRN, CASP10, HLF, AGAP9, RASGRP3, FLT1, CLEC2B, HTR1B, REC8, TTN, CCL22, CXCL8, PDZD2, HERC5, PRKCB, SLC28A3, CBR3, BATF2, LCP2, GIMAP2, IL20RA, IFITM2, NLRC5, CACNA1I, GRAMD1C, ACE2, FOXJ1, PABIR3, RBM43, ZNF107, PI4K2B, ADRA1D, SERPING1, CD34, SEC14L5, HOXB4, GBP4, KANK4, STEAP4, HES4, BST2, ANGPTL1, CCR7, SEC16B, IFNL1, ATF3, LHX9, USP2, GBP5, GCNT4, RUFY4, CXCL1, PADI4, IGFLR1, GNB4, LYPD5, CIITA, GPR45, PROX1, DNAJB5, C2CD4A, KIAA2012, GPR180, MX2, DDX60, IRF9, UGT3A2, NT5C3A, B3GALNT1, ZBP1, MARCHF3, SECTM1, HS3ST6, NOD2, CLRN3, IFITM1, DLL1, MAN1A1, SYT9, IFIT5, APOL3, TRIM31, IFIT1B, CLDN6, C3AR1, SAMD9L, RXFP1, CMPK2, KCNK9, KMO, TMEM229B, RNF114, NOS2, LIFR, ISG20, RIGI, CYP4B1, L3MBTL4, SBK1, RSAD2, MYD88, CFB, SACK1B, ADAMTS20, USP18, DRC1, PML, APOBEC3A, TLR2, ANKRD45, TAP1, HDX, RNF213, RXFP4, CCDC194, IRF2, CCL8, SIRPB2, GRIN3A, GJB4, TNFSF13B, PARP12, THEMIS2, DAPP1, IL17RE, TNFRSF14, IFI44, PRRG4, RETNLB, BCL2L14, TCAF2, PTH2R, ANKS4B, S1PR2, CD38, PRR15, FAR2, HMX1, CDC50B, STX11, TRIM69, DDX4, PAX5, MN1, SLC14A1, XAF1, KIF25, ASPHD2, CCN4, SAA2, FOXF1, SLFN12L, PATL2, TNFSF10, TYMP, HSH2D, RIPOR2, CDH3, MAP3K8, CYP2J2, TMEM140, GBP7, SSTR2, LAP3, TNFSF18, ANXA2R, ADRB2, CXCL11, ERICH3, OLR1, FAM43B, TGM2, HCAR3, TFCP2L1, TRIM5, ADGRE1, C20orf141, IFITM3, OAS3, PER2, PSME2, ZNF804A, EXOC3L1, BLZF1, TSTD1, EIF2AK2, LGALS9, NAMPT, LRCH2, DTNA, APOL4, CR1L, GRHL3, SORBS2, APOBEC3F, KCNJ15, AIM2, CABP1, TMEM171, PCDHGA4, PSMB9, HEY1, PCK1, ETV7, COXFA4L3, KLK10, PRR15L, IGSF9, RPS6KA5, NANOS1, TRAFD1, OTOGL, CASP1, IFIT3, PINLYP, TRIM2, NPB, STING1, SYTL1, STS, UBA7, ARHGAP15, C2orf66, BMF, SERPINB9, PCGF5, GMPR, IL15RA, CSDC2, TENT5C, ANO4, PLA1A, FXYD3, ASAH2, STARD4, TNFSF14, TDRD7, TRANK1, NECTIN4, INSYN2B, IFIT1, TRIM22, CNP, TBX1, ADORA1, CEACAM1, LRG1, PLEKHG6, ELOVL3, OAS2, FGG, PARP10, KCNF1, FBXO6, PARP14, IFI35, HELZ2, APOL1, SLC25A28, KIAA1217, PLAUR, PACSIN1, KCNA3, BTN3A3, SLCO5A1, LZTS1, KCNK10, PMAIP1, ARHGEF38, MCUB, APOBEC3G, B2M
Column: ppat.1007634.s012.xlsx-ST2_DGE_IFN6vMOCK_lfc2_fdr05-ensembl_gene_id
Caption: (6 h) and late (48 h) time points (Fig 6A). We first identified early (**S2 Table**)  RNA-seq interferon 6 h vs empty, related to Fig 6.(XLSX)  Click here for additional data file

Paper: PMC6932815 (part 1 of 3)
